Source: Rummagene, which extracts columns of genes from supplementary tables. Genes are given as human symbols even where the study used another organism, and not in the table's order.

Genes (8): F7, F2, F8, F3, F11, F5, F10, ATP5PF
Column: antioxidants-09-00611.nxml--Fraction
Caption: inhibitory effects of seaweed fractions on collagenase, elastase and hyaluronidase activities are displayed in **Table 2**  Enzymatic inhibitory activities (IC50, µg/mL) of Fucus spiralis fractionsF1F2F3F4F5F6F7F8F10F11EGCG

Paper: PMC7402176
